Paper: PMC5988555
Gene lists read by software from the paper's tables and supplementary files (Rummagene). Names were converted to human gene symbols, whatever the organism studied; row order is not kept.

Column: mmc4.xlsx-uploads-UC-EV_MEDCO_5
Caption: Supplementary Table 3 DAVID gene ontology term clusters linked to proteins identified in UC-EV and HSP-EV fractions. Proteins that were identified in UC-EV or HSP-EV fractions with a median spectral count ≥ 5 (1246 proteins in both cases) were uploaded as gene symbol lists to the DAVID website and gene ontology (GO) term clusters linked at high stringency to these proteins were retrieved. CC, cellular component; BP, biological process; MF, molecular function
Genes (1240): CLIC3, PYCR3, USP14, KRT2, PTTG1IP, VCP, TINAGL1, ADD1, BKGD, PLXNB2, TJP1, PLS3, ITGAV, MAT2A, GPS1, TXNDC5, RAB1B, SQSTM1, SNCG, ADH5, HAT1, RAD50, CTBP1, ACO1, PSMD14, CD59, H2BC14, LTA4H, EPCAM, TGOLN2, TRIM28, EPHA2, POLD1, CTSD, DTYMK, BMP4, EIF3L, PRKAR2A, RAB2A, ECPAS, YWHAG, EHD4, DNPEP, VPS28, PRDX5, SLC6A8, PSMD11, RHOA, IDE, PTPRA, STAG2, PLXNA2, S100A6, PLOD3, G3BP1, ACTL6A, RPL15, PSMG2, TPI1, NUCB1, AP1G1, TM9SF2, DDAH2, ADAM17, GPRC5A, NDRG3, DIAPH1, VASP, PROM2, RPL13, MCM4, PCBP2, STXBP2, LGALS4, TRAPPC3, SMC3, RPL8, CRIP2, H2BC21, RPL10, CYFIP1, PCBP1, SBDS, CALM1, RNH1, ANO6, NHERF1, LAP3, TES, RHOB, UBE2V1, CARS1, DKK1, EIF2S2, COPB1, ABHD14B, CLIC1, XPNPEP1, DSG2, RAP2B, SH3BGRL3, DDX5, RPS16, VIL1, SDCBP2, SVIP, TPM1, M6PR, EIF3B, SPTBN1, NANS, RPL30, CHST14, PSAP, CDC42, PKP3, DIP2B, CLTC, TTLL12, GPI, NUCLEOLIN, LARS1, RALY, PPP2R2A, ANO1, ANXA10, UBE2M, ARF1, ACTA1, HK1, RAP1B, AOC1, ANXA5, TMED4, EIF3D, RPS9, TWF1, CAPN7, BPNT1, PGLS, PTBP1, LAMB1, RPS19, SRC, EIF4E, PUF60, CNBP, ARVCF, NPM1, CXADR, IPO4, VPS4A, DDB1, PSMC6, FN1, EIF3F, RPSA, ENO2, STX4, ARCN1, DNASE1L1, MACROH2A1, GNB2, CAPN2, CAPN1, RCC1, TKFC, AIMP1, RAB22A, GANAB, IST1, CLDN2, EPB41L2, DYNLL1, GSTK1, XRCC5, RBBP7, EPS8, AHCY, RUVBL2, CNN2, ARPC3, ANXA11, GMPS, DLG3, LAMP1, FRAS1, CTNNA2, HEXA, ADGRE5, SPTBN2, HSP90AB1, SERPINB1, BAX, NEDD4L, LIPG, IARS1, CD276, EPHB4, EIF3A, HNRNPL, ERO1A, SPAST, ATP1B1, AP2A1, RPLP0, AP2B1, PLEC, SLC7A5, ACVR1, PPAT, DAG1, DPP3, TOLLIP, POTEE, STARD10, NCSTN, SMC1A, XPO1, FKBP1A, RPL3, ATP1B3, SLC29A1, TFPI, CAD, ACAA2, EIF4A2, RAB5C, BAIAP2, DNAJB1, WARS1, LAMTOR2, IGFBP2, SNRPB, DIP2A, VAMP5, UBA6, XPOT, ALDOA, TOR1B, BZW2, SDC4, SPINT1, PTP4A2, HNRNPAB, EML4, RRAS, PROM1, RPL12, EEF2, ZDHHC20, HSPA4L, PDCD6IP, UGP2, MCTS1, RPL17, CUL4A, MCM7, QPCT, ASNS, SLC12A7, PRSS23, RCC2, PTGR1, SEC31A, EIF2B1, GSTP1, PCDH1, SFN, PLCD3, MYL12A, CAB39, UCHL3, WDR82, COPS2, PTPN11, MAD2L1, GLA, AKR7A3, NUDT4, FKBP4, B2M, CTSC, SUPT6H, PLSCR1, CUL2, ARHGAP1, USP5, CCT3, SSRP1, TAOK1, IMPA1, PHGDH, PARK7, RPL7A, PAK2, CSRP1, CD55, GFUS, MYO1D, CHMP1A, NAA15, CUL3, LLGL2, S100A10, RANBP1, STIP1, PSMC1, HNRNPM, RPL22, SIGIRR, SLC4A2, CD44, NAMPT, PRDX1, SMS, SLC44A2, IGFBP4, HSPA9, POLR2B, SLC38A5, S100P, MSN, CAND1, CA9, UCHL5, THBS1, SNX3, KLK6, TSPAN1, TBCA, AIDA, GCN1, PMM2, HSPG2, TNPO3, RPL7, KPNA4, XRCC6, CSPG4, RPN1, HNRNPU, SUB1, CDC37, B3GAT3, CFL1, PYGL, BGN, USP39, RPL10A, AHNAK, RPS27A, CD81, ATP6V1B2, CSNK1G1, EIF2A, HUWE1, EPPK1, HNRNPA3, FLOT2, ZDHHC5, SYNCRIP, PFAS, PTPRF, PTGFRN, RPL35A, ACTN1, AHCYL1, GNAQ, ARHGEF16, HMGB1, CKB, COMT, USP9X, ATP1A1, LDLR, PSME2, MUC13, TPP1, RPL14, COTL1, PFN2, CEMIP, WASF2, MYO18A, RPS2, ABCC1, TUBA4A, TUBB8, YWHAE, PRDX6, ACLY, HNRNPUL2, HSPA6, COPS6, KPNA2, USO1, OTUB1, DDX17, ABI1, HNRNPK, EEF1D, SHMT1, PFDN5, PSMC2, COPB2, ATP6AP2, ST3GAL1, MTHFD1, ACOT7, MPZL1, HDLBP, LYZ, RPS17, PGM1, CLDN3, SNRPA, THOP1, CEACAM1, IQGAP2, IGF1R, TGM2, COPA, FLNB, CHORDC1, LGMN, RNPEP, TNS4, CORO1C, KPNB1, SNU13, ELOC, CCT4, SEC23B, VPS26A, MCAM, DNAJB11, S100A16, PFN1, ITCH, LMO7, SHMT2, PPP1CB, ARHGEF1, DSTN, HNRNPD, SEPTIN11, FUBP1, RAB20, PROCR, ANXA1, UGGT1, PITPNB, OSBP, DNAJC7, VWA2, HSPBP1, CUL4B, ACAT2, RPRD1B, CD46, CD47, PTGES3, HSD17B4, CDH1, TARS1, BUB3, HMGA1, PSAT1, RDX, MVB12A, NHSL3, CCT2, NPEPPS, CCT5, VPS37B, SORD, NIT2, SDCBP, AGR2, LFNG, ABCE1, HNRNPF, ADSS2, EIF3E, BCAP31, GMDS, RAB23, PSMD2, TTYH3, HNRNPH1, ROCK2, AASDHPPT, IQGAP3, PGK1, MINK1, PPIA, RBX1, SEPHS1, PPP2R1A, MFGE8, TK1, AP1M2, LMNA, RPA1, SNRPA1, VAMP8, MCM3, SLC12A2, POLR2E, MVP, PGP, PLAUR, WASHC5, NQO1, GDF15, GLG1, TUBA1C, TXN, UPF1, RAB1A, H3C15, ITGA2, GNA11, MYO6, MITD1, DDX39B, RPS15A, GALE, PLCB3, RPS6, TRAP1, ANXA2, LRRC57, UBR4, SEMA3B, ENO1, RASA3, CSNK1A1, FARSB, CLDN1, EIF2S1, STK26, FDPS, NONO, SNRNP200, USP7, GCNT3, GDI2, LACTB2, MCMBP, PRSS22, RRM1, RTCB, ANXA4, CEP55, UBE2V2, RAC1, YKT6, HLA-C, FARSA, EIF4A1, RAB10, CSNK1G3, MMP15, TM9SF4, AHSA1, APOE, SRM, CCT6A, MARCKSL1, PPT1, MTREX, PLEKHB2, PPP1CA, PDIA3, PSMD3, PAICS, PSMG1, MCM2, RPS3A, YWHAH, METRNL, SLC16A3, GGCT, AP2A2, CDK1, MAP2K1, RPL28, JUP, NEU1, EIF5A, IDH1, APLP2, DCPS, KARS1, DYNLL2, ARPC1B, TAGLN2, SNRPD2, DNAJA1, TSG101, DOCK9, TJP2, H4C1, LAMTOR1, EFTUD2, CHID1, ELAVL1, TSLIG1, GNG5, TSPAN6, MET, SERPINE2, FABP5, NF1, PCBD1, AIMP2, SAE1, LAMA5, PRPF8, HNRNPA1, RPS11, PYGB, DDX6, EIF2S3, ZYX, ARF6, PGAM1, INF2, IDI1, CEMIP2, SAMD9, NSF, HRAS, PSMD13, ITGB4, MYADM, VARS1, WDR1, PNP, NUDT21, AGRN, TCP1, LIN7C, SEC24C, GNB1, BRK1, S100A4, ST13, THUMPD1, CTTN, SMC4, CHMP3, NAPA, COPS4, NPTN, CAMK2D, PDZD11, TWF2, RPL32, TOP1, MARK2, PSMD12, NAA50, NUDC, RTN4, TMC6, FLOT1, PLXNA1, EBF2, VAMP3, PPIB, VTA1, LIMA1, FTH1, MCM5, KHDRBS1, F11R, PGD, NUDCD1, SUPT16H, GNA13, GPC1, UBA2, RAB13, TSPAN15, BAG2, DCBLD2, ADAM10, BAIAP2L1, BCCIP, SERINC1, RACK1, GTF2I, CSNK2A1, SEC22B, RNF213, CLUH, IGFBP6, EPS8L1, PFKL, AIP, CPNE1, UBA1, SPINT2, ATIC, TIMP1, PSMD1, H2AZ2, AKR1B10, CNDP2, SLC16A1, ITGB5, U2AF2, GSN, POLR2A, PSMA5, GFPT1, DDX1, PSMA6, ACTR1A, RARS1, LMAN2, PRKDC, CTNNA1, GRB2, SERPINA5, MYOF, CLDN4, ALDH1A1, KRAS, TGFBI, PTK7, AGO2, LRRC1, H1-4, SERPINB6, CORO1B, HEXB, RPL36, RPL18A, RAB35, PSMB5, CCT7, GSPT1, FAT1, PRPF19, CHMP4B, EZR, SF3B6, TUBB4B, CAPZA2, PDCD6, YES1, SCAMP3, CD82, AK2, BROX, HNRNPR, STRAP, TSPAN8, EHD2, VPS29, RPS3, HSPD1, EIF6, DPP4, ACTN4, IPO7, AREG, CNOT1, EPHA1, FLII, CHMP1B, MCM6, PCNA, VCL, PHLDA2, SEMA3A, FEN1, LMNB1, PSMB6, IGF2R, CIB1, JAK1, MAP4K4, RPS14, CSE1L, EIF4G1, BLVRB, MIF, RPS20, PSMA7, API5, PSMD6, DHX15, IMPDH2, RALA, VPS35, EIF1AX, ILF2, CDK5, CYRIB, DLG1, P4HB, PRDX2, NAA10, RPL18, AFDN, SNTB1, EIF3K, EPS8L2, RPS21, PTPA, USP10, HSPH1, OLA1, LRPPRC, TSKU, MAPK1, COPE, SRI, UEVLD, PLOD1, QSOX1, GSTO1, ANXA13, CHMP5, PCSK9, TMED10, CTNNB1, SEPTIN9, RUVBL1, RACGAP1, HMGCS1, EIF3I, SMC2, DDAH1, TIAL1, S100A14, UBE2K, PARP4, RPS26, CLSTN1, HNRNPC, STUB1, MACF1, RPS8, RPS12, UBE2I, NHERF2, PSPH, KRT19, LRBA, MAPK13, CD151, PARVA, SLC3A2, TALDO1, MYO1B, PTPRK, TNIK, KIF23, CAPZB, REG4, ATP2B4, SYNGR2, AP1S1, SLC1A5, DIS3, SEPTIN10, PACSIN2, PSMA1, PKP2, AKR7A2, EEF1E1, VPS4B, SPTAN1, SFPQ, XPO7, RAB6A, FLNA, CRABP2, ARHGDIA, TCN2, UGDH, PSMC5, LAMC1, MYL6, ARHGAP18, MSH2, RPL27, VAPA, ITGA3, ARPC4, TSPAN14, CNOT12, OCLN, UMPS, LSR, GNAI1, IPO5, MMP7, COPS3, NCBP1, PSME3, TXNL1, PARP1, RAB21, RPS4X, PPP3CA, CHMP2A, ITGB6, EFHD2, RHEB, PVR, HINT1, ANXA7, PEBP1, TM9SF3, TPT1, ARRDC1, MYH9, ST14, EEF1A1, G6PD, MDH2, SF3B1, MST1R, PSMD7, GLO1, LAMA3, SERINC3, UTRN, SERPINA1, PAFAH1B2, SERPINH1, ACTR3, TSN, PRMT1, PPA1, PLSCR3, RPS13, SLC38A2, ERP44, MYH14, ERBIN, ILF3, YWHAB, PPP2CA, GNPNAT1, GOLGA7, STAMBP, DPYSL2, CTSH, ITGA1, SLC7A1, KRT18, SEMA3C, SLC44A1, DDX21, RPS18, TNPO1, PSMD5, CKAP5, HSPB1, RPL23, NDRG1, ACTR2, DDX3X, BSG, DERA, HSPA1A, LYPLA2, ERH, NARS1, NME2, STXBP3, AARS1, IGSF3, CCT8, EPHB3, NUDT5, CMBL, MAPRE1, GLRX3, PICALM, H2AC14, DUT, TLN1, TPP2, PRDX3, FERMT1, IGSF8, RAB8A, CNOT9, MYO1C, LRRC47, PSMC3, SLC2A1, TOM1L1, ADAM9, CD9, CASK, EFNB1, PDIA4, APP, CACYBP, TARDBP, ACACA, STX7, SSB, PGM2, FXYD3, HSPA5, KLK10, GPRC5C, CBR1, AKR1A1, RSU1, NRAS, PRPS1, PSMB3, HNRNPA2B1, ALDOC, RPS27, TFRC, HSPA4, SF3B3, SEMA4B, YWHAZ, ARPC5, IPO9, CAPNS1, SNAP23, ERBB2, CSDE1, CLSTN3, ILK, SNRPD3, LGALS3BP, CRYZ, CST3, GRN, PDCD10, NIBAN2, SYPL1, YARS1, NT5E, VPS25, HLA-A, RPL13A, HPRT1, ARL8B, MATR3, CAPZA1, RPL11, PFKP, PSMA3, MTAP, AKR1C3, LASP1, VWA1, XPO5, GCLC, CTSA, ABCC4, ATP6V1A, NCKAP1, YWHAQ, PAFAH1B3, EPRS1, TUBB, ASL, CLTA, RPL21, CD63, LCN2, NSUN2, CHMP2B, SEPTIN7, EGFR, AK1, RPS23, KIF5B, PA2G4, MGAT5, RAP1A, CTPS1, ACSL4, PKP4, PPME1, PTK2, GNAS, GAPDH, NOTCH1, CC2D1A, CLU, RRAS2, NUMA1, RAN, AGL, RAB18, SCRIB, FARP1, LY75, DDX42, ATP6V0A1, PLS1, ATP2B1, RPS7, RPS25, VSIG10L, MDH1, NOTCH2, GPC4, MYG1, GART, STX12, PSMC4, CAP1, TFG, EEF1B2, HSP90AA1, TOP2A, EHD1, MOB1A, EEF1G, FASN, ARPC2, METAP1, TACSTD2, CNP, UXS1, DSP, EPB41L1, ANXA3, RAB7A, SUGT1, AP1B1, CMPK1, HPCAL1, CLDN7, ABI2, RPS5, EXT2, ACP1, TPM3, DYNC1H1, ARPC1A, DNAJA2, ANXA6, PODXL, HSPA8, PDXK, PSME1, NECTIN2, CTNND1, RP2, RAP2C, CSTB, RPL4, ITGB1, RAB14, PRKACA, RPL24, F5, SLC39A10, CAPN5, RHOG, LGALS3, CUL1, DCTN1, DARS1, UBE2N, RPL26, IQGAP1, BST2, EIF3C, ADSL, LDHA, S100A11, EIF3M, COPG1, ROR1, DHX9, CAPG, SERINC5, SLITRK6, HS3ST1, TMEM59, MARCKS, FAM91A1, SMARCA5, UROD, GIPC1, CDCP1, EIF4A3, TKT, RALB, SERPINB5, HYOU1, ABCC3, SND1, RAB11B, MDK, NAPRT, GNAI3, ZC3HAV1, ETF1, DBNL, SEC23A, PDLIM5, PDIA6, LRATD2, SNX2, FH, FMNL2, GNAI2, LYPLA1, SMPDL3B, PABPC1, PKM, LDHB, HSP90B1, BCAM, RPL5, NAP1L1, GNG12, PREP, ESD, PRPF4, CLIC4, DNM2, DLD, AP2M1, ITGA6, APRT, VPS36

Column: mmc4.xlsx-uploads-HSP-EV_MEDCO_5
Genes (1240): LMNA, REG4, ETFA, NAA15, AP2M1, CEMIP, GRB2, ABI1, TAF15, RBX1, HNRNPDL, AGR2, PROM1, PSMD3, SERPINB5, RARRES1, ASAH1, EFNB1, EWSR1, BLVRB, VWA2, CALM1, RDX, GBA1, JUP, PPP5C, UBE2V1, ELOC, LGALS4, PSMB3, LAMA3, UBE2K, NAMPT, CST3, EPPK1, EPHB4, HSPA4L, SLITRK6, TPD52L2, RRAS, LAMA5, VPS29, RPL11, LASP1, MTAP, SMS, GDI2, IGFBP2, SEPTIN9, ST3GAL4, LRP6, NCKAP1, KTN1, LMNB2, SYNCRIP, GART, CTSH, RAP1B, CLEC3A, NAPRT, RP2, RPS8, UBQLN1, BMP4, TRAP1, LOXL4, CD9, DPP3, LAMB3, RPS14, PITHD1, CAPZA1, HNRNPC, SNRPB, TJP2, UBE2S, TPP1, G6PD, EIF3J, DSP, HSPD1, GNAI1, AIMP1, NOTCH2, TK1, AP2A1, MYL6, GNAS, LGALS3BP, G3BP1, RPL22, PSMD13, SERPINB6, AIMP2, CHD4, EPCAM, RBMX, TNFRSF11B, LACTB2, PFN2, RPL24, CUL2, CYRIB, IGFBP4, LUC7L2, CNOT12, LAMC1, IPO5, B4GALT5, SEMA4B, CACYBP, FLII, VPS4B, KPNB1, CHMP4B, PLOD1, TSKU, SRSF7, FH, PSMB5, DCTN1, TINAGL1, HNRNPUL1, YWHAB, MUC5AC, SRI, POTEE, APEH, HSP90AB1, EIF3E, SF3B1, RNPEP, LYAR, DYNLL1, PROS1, UPF1, DNPEP, SBDS, GUSB, CHID1, RPLP2, CAD, CLDN4, UGP2, MFGE8, GLA, CEMIP2, TFG, TAGLN2, DARS1, EIF1AX, MCM5, APP, CSTF1, S100A11, PABPC4, VWA1, PSME3, QPCT, HNRNPA2B1, UBA2, RAB6A, ARPC2, PCDH1, ANP32B, MCM3, SORT1, HNRNPK, PSMD12, UBE2V2, CIB1, BGN, VTA1, EIF4B, DFFA, DNMT1, CTPS1, PSAP, SNRNP40, RPS2, LDHB, HEXA, EIF3I, SRP14, PAICS, RPRD1B, CLTB, MET, NANS, GPS1, PSMB4, USP14, TGFB1, POLR2E, ITGB5, BROX, MYH14, ME1, RCC2, PTPRK, COPG1, CNDP2, ITGA6, MYH9, HK1, CD151, VPS35, VPS25, CORO1C, S100A14, GANAB, RACK1, PSMA2, LTA4H, TUBB, CNPY2, PDIA6, STRAP, PFDN1, PGLS, SUGT1, UXS1, AKR1B10, PNP, DCTPP1, PEBP1, PPP1CA, PFAS, RAB21, RAP2C, TSG101, PTBP1, RAD50, SMC2, PGP, RPS15A, CDCP1, SET, CNBP, RAB1B, EFTUD2, HSP90AA1, VAPA, RNH1, SHMT2, RPL10A, RPL12, PAM, PCSK9, HSPH1, VARS1, VSIG10L, LDHA, ARPC1B, RPS27A, MCM2, ALDH16A1, SEC24C, NRDC, EEF1A1, MTPN, PSME1, GGCT, LMNB1, EGFR, PSAT1, YWHAZ, IDI1, TARS1, ACTR3, NLE1, ENO1, RTN4, NAP1L1, UFD1, SF1, EXT2, TIMP2, SERPINH1, DIABLO, SNCG, EPS8L1, EML4, RPS18, AP1S1, TGFBI, PGD, IPO9, AKR1C3, PSMA5, S100P, SDCBP, CUL4B, RPS9, NAGK, ACO1, MTHFD1, RANGAP1, PTGR1, HPRT1, DIS3, CFH, PPAT, PTK2, BZW2, SDC1, CTSZ, SRSF9, CSNK2A1, FUS, ATP1B1, EPB41L2, SLC2A1, MCM6, EZR, EIF5B, NT5E, DENR, CSRP1, THBS1, AOC1, KHDRBS1, CHMP2A, NT5C2, PITPNB, COPE, BAX, NAGLU, SEPHS1, POLR2H, ACAA2, IGSF8, RPS12, RRAS2, TUBA1C, UCHL5, TCN2, PRDX6, ADAM10, SLC3A2, GOLM1, SNU13, PCBP1, RPL7, POLR2G, ITGAV, RPS11, ACOT7, HMGB3, SNRNP70, HSPA5, GCLC, RPS17, QSOX1, DTYMK, TFRC, YWHAE, PROCR, STAG2, METAP1, DRG1, RPS3A, SDCBP2, MAT2A, UBA1, TMOD3, ACBD3, RPA1, U2AF2, ESD, NPC2, EIF4A3, CD82, PRPS1, PTGFRN, NDRG1, PLCB3, CPOX, CYFIP1, HNRNPA3, WARS1, CD81, USP7, RPS5, HYOU1, PCNA, CMPK1, MYG1, ACTN4, NUDT5, DDX1, H2AC14, MINPP1, METRNL, HNRNPF, MAP4K4, AREG, XRCC6, SEC23B, ERP29, NUDC, CRK, SRC, RBBP4, LRP1, KRT19, SNRPD3, SCP2, FTH1, DNAJC8, CTBP1, ITGB1, MDH2, SFPQ, GNPTG, MYO1D, CHMP5, SORL1, ECHS1, CTNNA1, SMPDL3B, MAN2A1, EPS8, SRP9, AHNAK, SMC4, PPA1, MARCKS, ITGA2, UBE2I, PRMT5, MAGOH, IQGAP1, PRKDC, PRMT1, RAP1A, PRPF8, PSMC4, PDCD10, P4HB, BAIAP2, EPRS1, ABCE1, YARS1, PRSS2, PA2G4, DDB1, PPL, ECM1, GDA, HSPA8, IMPDH2, MSH2, ALAD, KIF23, AGL, RALA, PLS3, RBP4, EIF6, MYL12A, ANXA1, DPYSL2, HSPG2, UBE2N, GSTP1, ADAM15, VPS26A, KRT18, PRDX3, PAFAH1B1, PSMB8, LGMN, IPO7, IDE, NAP1L4, EHD1, PPP3CA, ACP1, PLS1, DCTN2, FN1, CCT7, SCRN1, OGA, TPP2, SPINT1, ADH5, AP1G1, ETFB, CDH1, PTMA, FLNB, AK1, LAP3, ZYX, SLC1A5, PSMC3, FEN1, TUBB8, RO60, LSM2, MITD1, RHOA, PRDX2, IFI30, DSC2, PSMC1, H2BC14, RARS1, ACTR1A, SSRP1, MBP, KARS1, COL18A1, CNN2, B4GALT4, PSMA7, CYB5A, YWHAH, SNRPA1, COPA, LRBA, RAB1A, PRSS23, PTPN11, PAFAH1B3, TPT1, ADSL, NEO1, EEF1D, SORD, LY75, PCSK5, ENO2, SEC23A, IMPA1, MCM7, NAA10, SUPT16H, DSG2, CLSTN3, CLSTN1, ITGB4, ACTN1, CTSD, RBM8A, PLXNB2, EIF2A, LTBP3, PTGES3, DAG1, IGF2, LRRC59, SIL1, CPSF6, ARHGEF1, FRAS1, DBNL, RBM3, HLA-C, HSPA9, ENOPH1, RAB14, CLTA, RCN1, LGALS3, PTPRF, CDK1, PYGB, H4C1, NHERF2, AARS1, SRSF1, MYO18A, PRPF19, B3GAT3, CCT2, HINT1, DSTN, SEC22B, G3BP2, MANBA, TFPI, HSD17B4, YKT6, PRKCSH, ATIC, SNRPA, GDI1, SNAP23, PDIA3, PKP3, CTSV, NUCB1, CKB, EEF1B2, TTLL12, GALE, TXNRD1, PDCD6, CD46, DIP2B, BCAM, EIF4A1, HNRNPUL2, ANXA11, TALDO1, ACLY, HLA-A, COPS3, ANXA2, FABP5, TCEA1, LAMB1, PFDN6, SUPT6H, GRN, CLIC1, GSTO1, SQSTM1, ERO1A, PPIB, TNPO1, HAT1, CRIM1, ANXA5, IDH1, MCM4, LYPLA1, TKT, CTSB, MCMBP, SEC31A, SF3A1, JAG1, BCCIP, RAB10, API5, ACTA1, GGH, ANXA13, AHSA1, DDX17, DHX9, DIAPH1, ACTR2, RPS16, COPS8, ARPC5, GSPT1, CALR, SRSF2, PSPH, PSMC5, OAF, CTNNB1, CMBL, TES, ATP2B1, CBR1, GM2A, CD44, SPTAN1, UGDH, GFUS, RUVBL2, LRP8, RAD23B, CBX3, CIAO1, ACACA, ADD1, LRRFIP1, HS3ST1, NHP2, CSTB, ATP6AP2, GLB1, LYZ, PPP2CA, TWF2, RAB2A, DDX6, PLOD2, PRSS22, CTNND1, FGFR4, SAE1, HMGB2, DDX39B, MATR3, PPP1CB, PDCD5, ANXA4, RAB11B, OTUB1, HNRNPH1, TWF1, APIP, PSMD1, PLOD3, HMGCS1, NME3, CSPG4, PPP4C, S100A16, UBE2M, EFHD2, GNPNAT1, PDIA4, CNOT1, HUWE1, GNB2, HSP90B1, HSPB1, DYNC1H1, PAFAH1B2, CAB39, TPD52, HSPA1A, SNX3, GCN1, TOLLIP, SKIC8, PKM, ALDOA, KHSRP, SND1, RAB7A, TIMP1, GLO1, HNRNPD, GNG12, LSR, SF3B6, PSMD5, PSMA1, TBCA, RPS21, SLC12A2, CAPZA2, CUL1, DPP4, HCFC1, HDAC1, DNAJC9, AIP, PPA2, MCAM, SBSPON, NQO1, GNAI3, ADAM9, AKR7A3, PICALM, CCT8, RPL4, DDX5, SERPINE2, NIBAN2, RPL30, RRM1, DCUN1D1, PAK2, PFKP, CLUH, CAPN2, RPS4X, SPTBN1, OSBP, CALB2, TMPO, EEF1E1, RPS20, KLK6, HSPE1, GMPS, RAD21, AP1M2, TSN, PMM2, MYO6, COPS4, SF3A3, GPC4, PSMD4, ANXA3, PPM1G, SEPTIN7, PABPC1, RALB, SUB1, RPL23A, TPM3, TLN1, CD2AP, PLBD2, NECTIN2, SARNP, CANX, PRDX5, PSMD2, ARF1, PSMB7, TCERG1, EIF3K, VCL, PPT1, DNAJC3, UTRN, SEMA3C, VPS28, CPVL, CAPN1, PUF60, EIF5, SEPTIN11, UROD, UGGT1, DLD, KPNA4, PCBP2, LARS1, PSMA4, AK2, CAPZB, HSPBP1, LRRC47, PPIH, RPS13, METAP2, DAZAP1, RPL23, TSPAN6, DCPS, GMDS, TRMT112, CAPG, PLSCR1, XPNPEP1, PDLIM5, AASDHPPT, SCFD1, PSMC6, UCHL3, H3C15, PPME1, RPL13, TXN, OLA1, RAC1, SDF4, KIF5B, NAA38, EIF5A, B2M, AHCY, NUDT4, ACAT2, MOB1A, CD55, EHD4, ADPRS, RPS25, COPS2, COPB2, PLIN3, TXNDC5, PSMD9, RPL5, CUL3, HRAS, SF3B3, EIF4H, NASP, RAP2B, MMP7, EIF3D, PSME2, NUCLEOLIN, SGTA, PEPD, SSBP1, TXNL1, NARS1, GCNT3, NHERF1, DDX3X, TBL1XR1, BAG2, CAPRIN1, YWHAQ, EEF1G, C1QBP, PARK7, CD14, LIPG, HDGF, KIAA0319L, NAPA, RRBP1, AP2B1, PSMD6, SMC3, MAT2B, SERPINA1, CLIC4, AKR7A2, FUBP1, CRKL, IGF2R, MVB12A, SEMA3B, XPO5, PDCD6IP, PDXK, KLK10, RPL7A, CASP3, REXO2, CHMP1A, GIPC1, EIF3B, PDLIM1, RBM12, EIF3C, IST1, MSN, XPO1, F5, PGK1, FCGBP, EIF2S2, PRNP, PGAM1, SEC13, CAPNS1, LFNG, NPNT, FDPS, SLC44A1, PARP1, CD63, LCN2, USP39, SPINT2, EEA1, RPSA, EIF4E, LRP5, HDLBP, EIF2S3, S100A4, GFPT1, PGM2, PSMG1, CALU, UBAP2L, CCT6A, PFDN2, RTCB, DDX42, MVP, TIAL1, PARP4, TJP1, GPC1, LAMC2, NONO, DUT, CNP, MAPRE1, TPM4, TPR, CDC42, CAP1, CCT3, TSNAX, GLRX3, ILF3, FHL2, YBX1, HMGB1, LRATD2, CA12, APLP2, PSMG2, ACTL6A, FLNA, RPLP0, TRIM29, PPP2R1A, CCT5, RTRAF, ERH, GNAI2, SNRNP200, STK26, CA9, GPI, RPS7, ITGA3, HNRNPH3, LMO7, ANP32A, EIF4G1, CREG1, ANXA10, MDK, CARS1, NSFL1C, RBBP7, NOTCH1, ALDOC, HSPA4, LGALS1, CTTN, PSPC1, HNRNPA1, MKI67, IARS1, NUDCD1, HNRNPU, RAB5C, EIF3F, POLR2B, PYGL, CLDN3, PBDC1, YES1, DDAH1, HNRNPR, ASL, TCP1, NUDT21, CTSA, COMT, FAT1, CDC37, RUVBL1, VIL1, GPRC5A, ERP44, PREP, GSTK1, CLU, PHF5A, FGF19, ABHD14B, COPS5, TRAPPC3, USP5, TPM1, YWHAG, COTL1, TNPO3, CAND1, HNRNPAB, SERBP1, CORO1B, HSPA13, ST14, SSB, SLC39A10, MDH1, LDLR, RNASET2, ELAVL1, PSMD8, PPIA, PSMA3, LRPPRC, VCP, RCC1, STAM, HARS1, CHORDC1, RPS19, RAB35, EIF2B1, PSMA6, SERINC5, USP9X, PRDX1, PVR, ADSS2, XRN2, PFDN5, CFL1, SRM, SRSF3, ST13, USO1, PPP1R7, RPN1, IGFBP6, HEXB, CCN2, TUBB4B, FLOT1, AP2A2, DNAJA1, ATP5F1B, TWSG1, ACSL4, DHX15, CLTC, DLG1, MTREX, VPS37B, EPHA2, ARHGAP1, PTK7, RHOG, RPIA, THOP1, EIF4A2, CTSL, PSMB2, EXOSC2, PSMB6, GAPDH, ETF1, VASP, STAMBP, SAFB, PFN1, TSPAN8, NME2, NPEPPS, NEU1, S100A10, PSMB1, MAPK1, IGSF3, CSDE1, ST3GAL1, MIF, HNRNPM, GSN, LIMA1, AGRN, PRDX4, COPB1, NUCB2, RANBP1, NAA50, FKBP4, EIF3A, APRT, KPNA2, SDC4, UBE2Z, PSMC2, CGREF1, ARHGDIA, RAB8A, DYNLL2, SFN, SNRPD2, EEF2, PLEC, NIT2, GLG1, ATP1A1, TBCB, GNB1, BSG, FARSB, CD59, F11R, TPI1, MARCKSL1, BPNT1, MYO1C, ATP6V1A, XRCC5, NPM1, ATP6AP1, CRABP2, MMP15, EIF3M, S100A6, PACSIN2, KRT2, ROCK2, SEMA3A, EIF3L, ARF6, TRIM28, PSMD11, EPS8L2, STIP1, SMC1A, UBR4, DNAJB11, TOR1B, PLAUR, HNRNPL, EIF2S1, SERPINB1, ARCN1, TGM2, DNAJB1, RBM4, TSPAN1, ADAM17, NACA, PFDN4, WDR1, RACGAP1, NSUN2, BUB3, STMN1, GNS, MGAT5, FASN, EIF3G, DKK1, HSPA6, ARPC4, RPS27, RPS3, NUMA1, BOLA2, CCT4, ILF2, CTSC, GTF2I, ARPC3, CCDC124, NCBP1, GDF15, GSS, CSE1L, RAN, ALDH1A1, TUBA4A, COPS6
